Gene lists read by software from the paper's tables and supplementary files (Rummagene). Names were converted to human gene symbols, whatever the organism studied; row order is not kept.

Genes (8): DUSP4, DUSP6, PTEN, PTPN12, PTPRF, PTPRG, PTPRK, PTPRO
Column: v1.xml-Table_1-PTP

Paper: PMC13664233
